Paper: PMC5045211
Source: Rummagene, which extracts columns of genes from supplementary tables. Genes are given as human symbols even where the study used another organism, and not in the table's order.

Column: pgen.1006338.s024.xlsx-all_significant_events_L_or_S-Unnamed_66
Caption: involved in immune cell processes and the cellular response to a stimulus (Fig 2B, **S8 Table**)  Gene Ontology Enrichments for significant RNA processing changes.Top gene ontology categories for genes that have significant RNA processing changes after infection with either Listeria or Salmonella. All tests were done using an iterative gene ontology analysis as described in Supplementary Section 1.3.5 in S1 Text and gene names refer to UniProt gene accessions.(XLSX)  Click here for additional data file
Genes (27): DUSP3 MEF2C CORO1A STAT5A CD86 TNFRSF14 TIRAP STX4 RNF41 NSD2 ZBTB1 MAPKAP1 NR1H3 IL18 CD47 PAK1 RARA ADA PTPN2 PAG1 VSIG4 VAV3 NFKBID LILRB2 TNFRSF4 PAK2 BCR
